Paper: PMC9863195
Source: Rummagene, which extracts columns of genes from supplementary tables. Genes are given as human symbols even where the study used another organism, and not in the table's order.

Column: 40164_2023_374_MOESM2_ESM.xlsx-ST3_DEGs-Unnamed_1
Caption: We set up a loss-of-function study in T-ALL in vitro, choosing RPMI-840**2**  Additional file 2. Table S4. Differentially Expressed Genes upon circFBXW7 silencing in the RPMI-8402 cell line
Genes (2199): RWDD2B NKX2-1 TRERF1 COTL1 DLGAP5 SGK3 BZW2 UBE2D2 LCE4A KIF21A CXCL2 TMSB4Y STH TMEM161B HPCA SLC11A1 NRG2 PPP2R3C UQCC5 ARHGAP4 SMAP2 FBXL6 C14orf39 DISP2 ZNF140 TP53BP1 LCE2B CCNY SYP CAMKK1 CCDC117 C1orf159 FAM174C EI24 DDX46 TRIM26 TXLNG ATAD2B SLAIN1 ESRRA SLC35D4 BACH1 C3orf70 OSGIN1 EVI5L DNMT3B GPM6B NFAT5 KLK8 ZNF444 CREB3L3 EBF3 RIGI ZBTB8A PYCR1 METTL5 RBM34 TEX22 BLTP1 PWWP2B ZNF44 AIRIM NSG1 GLMN RFXAP HOXD12 EIF6 GTF3A SNX25 ANP32D TANC2 ZNF75A MYBPHL SLC9A5 DENND10 IGSF9 FAM161A SMO NYX TRIM34 PPDPF NOTCH2 CEACAM4 BRMS1L SAFB KCND1 ACTR6 OTOS FLAD1 SUMF2 PARD6B KIAA1586 NDUFA5 MRPL45 RNF25 PKNOX1 IL25 APPL2 HAUS1 GSTM1 TOR2A NCKAP1 UNC13D COX6A2 PPP2R1A UQCC6 LRCH1 SCOC SDK2 ICAM3 NEXMIF NCAN MEMO1 EMP2 CAPG PHRF1 SERAC1 IMP3 TYSND1 SLFN5 TTC33 ARVCF MBOAT2 TCAF2 TCAP DHX58 C19orf33 AK9 CDRT15 MYO5C SLC36A4 TARM1 MAFA SELPLG SARM1 ZNF383 TUT4 TGFB1I1 SLC12A2 MCF2L2 CTNNA1 ZNF43 SNAPC5 HSPE1 ALPK1 AS3MT TIMELESS RNF185 TMEM190 NCCRP1 UGP2 MAGEA3 EVX2 C19orf67 SNORC INKA2 UTP18 CD2AP IDE NUP85 COX10 PRIM1 APH1B LRRK1 ADPRS CENPH NACA C2orf72 DEDD2 ERAL1 IFT56 S1PR2 METTL25B GNG10 RFX5 RAB5IF PTGES3 TRAPPC8 MSGN1 C10orf88 EIF5B VSTM2B WIZ YIF1A TERF2 ADAM9 SF3B1 ZYX NMRAL1 CDS2 OR10G4 CHST5 GTF2I TIPE3 HOMEZ MGAT4B TMEM221 GPATCH2L ACER2 VGLL4 NDUFC1 CLDN12 TIMCC PALS1 ZNF587B HACL2 ZFTA PHB1 MPHOSPH8 BAG1 LSM6 TSPAN33 RGL2 PMEPA1 PTPRH CNGA2 ARF4 KCNQ5 WDR72 CCDC59 NPM1 GGA1 GRN SEC31A GAK GOLM2 ABCB10 GABRB2 ERN2 STK11IP NCBP1 TMEM64 PDCD5 ACAD8 IGSF22 RPH3AL TREML1 DLGAP3 KANK3 TTC19 NR6A1 SLC27A1 RECQL KIAA1549 NFATC4 POLG2 OPA3 ZNF621 MATN4 CUL4B AFF2 CLOCK POLR2K USP38 MRPL44 PIP4K2C DENND4B NCAPD3 TNK1 SEPTIN12 STX12 FAM222A CSTF2T TIGIT APOE PCYT1A ANKS6 LYSMD1 GPN2 IL18BP H2BC5 RASSF7 NOTCH4 SLC16A4 DCUN1D3 LOC100533997 ZNF83 KIAA0753 EEF1AKMT3 COMMD5 FGF19 PI16 FRAS1 MPZL3 OXT GPSM2 TMEM263 ZNF710 FAM3A PNKP PDE12 SETX POLR3H CLK2 MVD RASSF4 COL26A1 WDR73 GMPPB BAD RBP5 ZNF782 GIGYF1 LHX4 PRSS57 SLC35G1 TRIM59 SERINC4 HHATL CLDND1 SH2D5 CLTB NREP HAGH MALT1 IRAK4 EPB41L5 CDH26 DMRT3 PDZK1 S100P TAL1 ROBO3 LZIC RPL35 CNNM1 TMSB15B PTGR2 E2F3 TMC4 SH3RF1 STAMBP MAP6D1 TSC22D3 DYNC2I2 HDAC8 GRIPAP1 CEP70 IL23A OSBPL5 APOL1 TNKS2 WDR27 WDR70 TGIF2 C2CD5 BTBD10 TCP10L ETV3 ZNF888 DDA1 SARDH SEC11C TEAD3 ZBED3 ZBTB1 NDUFA12 ATP6V0A2 CHCHD2 CASR OR5C1 NR2C2 MTHFD1 SCYL2 MFSD11 RENBP ZNF736 INF2 ANKRD36C CA11 TPRKB POLRMT DIPK2A FKBP8 GON7 ZNF813 ZNRF2 VPS39 P2RX3 ERMAP SNX2 MRPS16 P2RY2 FBXO11 WRNIP1 FOSL2 CHST8 IDI1 CORO1B ZNF215 GNE CDH24 SPMIP4 IKZF2 SRSF6 SHLD2 FBRSL1 ACAD10 CBFA2T2 CNTNAP2 GNAT2 EPM2A SMC5 PPP1R14A FBXO6 POLR2H RNASEH2A PSD4 FSAF1 MARCKS TPBG SUMO3 DCSTAMP HOXB7 KLHL9 NUP58 LARP4B RELT SUFU RSPH3 NFE2L2 IFI27L1 HES6 VIRMA TRIM37 PBX1 ZNF726 TNFRSF18 GPSM3 USP42 WTAP HPS6 CXCR4 LYRM1 TSNAX ZNF780B ZNF599 BCOR TRIM32 POFUT3 ZNF180 GABPB2 ARL8B PEPD NSD2 HIPK3 STAT2 EXOC8 MAN2A2 RARS2 RBM10 RGR ARCN1 FARSA SPDYE5 PAX5 ZNF197 BSPRY VWA5B2 TMTC1 TSPAN2 CA9 SLC10A6 CNST CD58 SOCS1 NBAS DPEP1 PHPT1 KRTAP5-11 CEP192 DGKE MFN1 PCP2 ARV1 SRSF11 LSM4 OASL ETAA1 MIIP GLI3 GLOD5 ALK ABI3 FUBP1 UBFD1 SNRPB LPCAT1 LDHD ZBTB32 SLC12A7 TTK PLK3 EIF3D ABHD6 WASF1 ATR LOC728743 RSAD1 DIP2A HSD17B13 UBE3C BHMT2 RDH11 CLN5 KLF2 CD320 VDAC1 MDC1 B4GALT2 ZNF737 FKBPL PFDN1 TOB2 IFT38 KCNA10 MIB1 SNAP47 MPZ C4orf50 ABHD2 CHD9 KRTAP2-2 SSTR5 SUZ12 KIF13A CLIC4 KATNA1 BIVM-ERCC5 ACAT1 KIN CCNL2 SLC25A12 SKI ERVW-1 TMEM170A RPL7 ACOT7 PTPN23 NUF2 SLC49A3 ETF1 SAV1 SH2D2A SMYD4 GOLM1 TP53 NPIPB8 SLFNL1 DEXI DHX35 SYNJ1 ARHGEF26 SLC11A2 TUT7 GLCCI1 RERE ST6GALNAC2 TMEM54 DGAT2 TCEA1 MTFR2 C19orf47 KIF16B VPS54 SEC61B PLEKHG5 RHBDL1 CSPP1 NRM RFNG DNASE1 PIN1 NMD3 FAU MREG CDC7 HNRNPCL1 COX19 ECHS1 MTX2 LGALS9 ZC3HAV1L UBASH3B ZNF266 TLK1 PANX1 PCDH18 ATXN3 ZNF503 DCXR IFT20 MIDN XKR8 SMU1 FKRP PCSK1N MROH1 MAEA CCDC136 PDZD4 EEA1 LGALS2 DRD5 FAM8A1 LRRC56 NACC1 PTPMT1 PGM2L1 ARMCX5 SYNGR2 SIGIRR ZNF350 CYB5D2 GPNMB CDCP2 GNPTAB CUTC ZNF681 LONP2 ZDHHC7 ACY3 OLFML2A MMEL1 HEMGN CCDC9B IQCC APC2 RAB21 SLC25A45 FMNL3 MRPL34 PROK1 SLC37A1 TRPM7 MAML1 EID2B TENM4 GGN DNAJC30 FCRLA GFER C1QTNF2 HINT1 GRM4 CCDC66 KICS2 SDR39U1 THAP5 BRCA1 ZNF91 E4F1 LY6G5C ANO8 OR2L2 RNF166 XRCC4 KIFC2 ZNF2 FBXL18 SAP30 KIAA1614 SYDE1 ANKRD49 THG1L TMEM134 ZNF718 DND1 BRSK2 CD300LF OR3A3 PELI3 SESN3 IRF4 ZMYND10 CCNL1 WDSUB1 GTF2E1 EPRS1 BCDIN3D MRPL23 TAF4 H1-0 MTMR10 PTDSS1 SPDYE1 EXOC4 ADAT1 RAB26 ENTREP3 COLGALT2 PHF3 GFOD1 KCNJ8 QRSL1 OR2T8 YAE1 LGALS8 SPNS1 ZCCHC9 MITD1 FOXN3 SCLT1 PREP DMRTC2 DENND4C YOD1 ATP13A2 SLC39A13 POC5 TTC14 WDR12 PHLDB3 GOLGA6A STOML1 CCR8 DUSP3 TYW5 FAM217B HELB FAM221B GNL1 MPO ABCC5 CARD14 TUSC2 TMEM273 PTCD1 MBD3L5 PDE6D TOPBP1 SLC35B3 RPL3L BSCL2 FERD3L TPMT PTPN5 WDR31 FKBP2 SYN3 BCL2L2 PCNX4 CDC42EP1 ZNF286A ASTE1 AAMP KLF1 SHKBP1 TRMT5 GPHRA CLEC4M SLC7A10 MUC12 HEG1 CALM1 COLGALT1 PNMA1 ZNF385C CHERP GTPBP4 SOX13 P3H3 CAND2 CD81 TTYH1 GPN1 SUSD1 PIGF KCNT1 TARS3 ACAP1 HSD17B12 DNAJA1 TRAF7 INHA RNF8 OR3A2 CCND3 MAGEA6 RBM27 CDC42EP3 HSPB7 SF1 KIFAP3 SOCS3 CHST6 EHBP1 DNMT3L PPP1R37 CCK NAXD MARK2 FAM168B SBF2 BTBD2 CNOT10 UBN1 UPF2 ZBTB33 OTUD5 NANOS2 THAP7 WHAMM FRG2B EML4 SNAP23 NOXA1 PPA1 SPATA31A1 H3C8 NCOA6 ATP2B1 RNASEH2B COQ10A PSAT1 TRMT10A TXLNA ELOVL4 ZKSCAN1 RAB27B ERF EPB41 FABP5 TMEM160 RBM28 ALG9 EPB41L2 SCRN2 MPZL2 SLC52A3 ZNF331 F12 PSMB3 PDXK RAB40B SUPT20H NTSR1 HES4 SLC1A6 AZGP1 SHPRH BBS2 METTL15 DNAJC18 CCL17 NDUFAF2 SNRPF NDUFS3 LYPLA2 CHIC1 AR HOMER2 TSSK3 CXCL6 RAD54L2 INTS10 MEX3C ISLR LGALS9B SRMS BTBD3 RPL9 WASHC2C ZNF791 GPR63 TRMT13 BCO2 USP1 ARHGAP27 GFI1 FGFR1OP2 ABO NEMP2 FGFR4 TMEM260 SAXO5 FN3K DIRAS1 APOL3 SH3TC1 ZNF514 CPLANE1 RABGEF1 BLOC1S5 MTFMT ZNF423 CSNK1E RBM43 FFAR1 LILRB1 PLAC9 MAVS ZNF267 CENATAC RRAS ZFPL1 ARF6 AVL9 KRTAP23-1 ZNF566 GCSH VKORC1 MSRA MPP1 WDR6 KCNK4 TPRA1 SPATA31A3 RRBP1 SLC15A3 MRPL4 KPNA5 LRFN3 PLA2G2D PPARGC1B KRTAP12-1 ZFAT PPP1R2 PEX16 TRIM17 LCE1E CDK1 GSTCD PAPOLA RNF207 ZMYND8 LIPA ZFP69B HSH2D CDC25C CNDP2 MYBL1 CATSPER3 KRTAP10-1 OTUD4 SCNN1A NGLY1 IRAG1 MAGEH1 KRT19 BORCS5 PNMT NDST2 POU2AF1 MROH8 CEP19 BROX HNF4G NBL1 SPDL1 DDX27 GNAS MUC5B OLFM2 NAT14 ABAT PRPF18 SPTLC3 F2R TBCB ZNF689 ABTB1 ANKRD12 TFE3 SLC25A19 ZNF506 RTKN2 RBM24 SHANK1 TP53I13 EARS2 CTNNAL1 GLRX COL28A1 GYG1 LAMTOR3 PPM1A TMA7 PUS3 MZT2B GGT7 LZTS1 RPN2 HOOK3 MN1 RASGRP2 FUT6 MXD3 DBI AZI2 BCL2L11 PCP4L1 GTSE1 SCP2 PHACTR3 ZNF596 SOX14 SLC16A5 MFF NPIPB6 NBPF15 ZHX2 SLX9 CLMB PIK3CA MTMR9 BCAP29 IDNK ZNF101 ZNF410 ZNF714 FYCO1 APTX SIX1 METTL1 KLHL28 ZBTB37 ATAD1 ACHE PTPN22 RANBP2 AGGF1 WSB1 GSTO1 DZIP3 TNRC18 TRMT61A NUP205 ANP32B NECTIN2 MINDY3 TBK1 MARK3 LINGO3 CIB1 RNF149 MYRF POMZP3 FARSB KATNAL1 DOLPP1 CHIC2 ISOC2 FADS3 CDCA8 CD1D PFDN2 LRP1 CTTNBP2NL LAGE3 RDH5 SERPINH1 ICE2 TAP1 TTC22 PCDHB12 CEACAM19 SFTPD CEP290 TAB2 ZNF529 MAGIX TMEM71 METTL6 AGAP2 TGFBR1 LRPPRC COX14 TYW1 OR2T2 DENND1A MBTPS1 MAP2K6 NEDD4L TREM2 ACLY TMCO1 CDKN3 CCNJ SLC6A20 TMEM154 ATP2B2 OGFOD2 SMIM22 SHISA5 SF3A1 TLR5 TNPO1 BPNT1 PDCD1 MAP2K1 SMCO4 SESTD1 PBK SNAPC1 MBD2 SLC25A16 TTLL10 SRRT SMCHD1 GOLGA8O ZNF225 F10 STRA6 SPANXD TXNRD2 NUDT14 TRRAP BCL9L MRPL49 YBX3 CNOT6 KIF3B AFG3L2 BAZ2A LARP7 ARHGEF19 GARIN5A EDEM3 ZNF224 XPO1 DTX2 NPIPB9 HTRA3 NEFL NPIPA1 THRA TAFA3 CRTC1 MFSD8 FCRL6 CLCN5 GPBP1 DMBX1 SSNA1 OAF LRR1 SNX10 DNAJC14 HSDL2 PCNT RPL39L GAL3ST3 NCR3 GDNF GXYLT1 MRPS12 VAPA LRATD1 IQSEC3 CLDN7 FHL3 ETFA TMED2 SMG7 FGGY TOP1MT PCNX3 CLEC18C CAP2 TBC1D7 UNC5A LLPH FUZ FGD6 BLK GDE1 HYLS1 NMT2 SLC25A48 H4C1 ALOX15 KRTAP10-6 THEM6 FNBP4 RIMKLA OR6B2 MSANTD3 ALKBH4 NDC80 ARL6 MEPCE WNT6 PHTF2 ECSIT NUDT3 HSD17B10 RGN NPW LRRC45 BEND4 CDC25A RDH13 ATP2A1 RNF26 DCDC2 NXPE3 MRPS10 PPP4R3A SLC38A3 MAP7D2 FGF20 HSPA4L ABCB8 ETV3L ARIH2 EIF2B5 PARPBP PHOSPHO2-KLHL23 TDRD3 TOP3B TRAPPC10 DYNC2LI1 ZNF92 IDH1 RAB23 DLG4 ACOT1 PLD2 TWSG1 NOL3 CTNNB1 HCLS1 ZNF775 HP1BP3 SKIC8 SFXN1 SMC6 GPR107 ASB7 FDX1 RYK VGLL3 NSD1 SPCS2 SLC40A1 NHEJ1 SELENOO TULP2 ARHGAP44 KLHL14 FN3KRP LMNA ERVH48-1 COL6A1 IPMK RBPJ ZNF75D RFX2 FBXO3 COL1A2 TMTC2 LCN6 MRPL27 RNF225 ENKD1 SHROOM4 CDIP1 P2RY14 MIDEAS NHSL1 STAG3 MBD4 GMIP FAM227A CUEDC2 PARP12 TSTD2 PSMC6 CPSF7 TCTA SIDT2 DDX18 ECT2 TOR3A ARHGAP15 DCAF10 SHC2 METAP2 NSUN5 TMEM126A CNGB1 FRAT1 BMP1 PPP1R12B VDR DUOXA1 INTS6 PSMG2 ITPR2 UBE3A DMRTA1 FBXO2 H2BC10 HSF1 PGGT1B ZNF134 SH3BP2 CYP27B1 GPR17 MFNG EGLN1 MLYCD ORMDL2 ZNF397 DNAJC25-GNG10 SLC38A12 UQCRH PLA2G5 KRABD2 ZNF530 PHACTR4 RGMA UCHL3 CLEC4G CLCC1 C18orf54 CD300LB ANAPC10 PLEKHB2 ADGRB1 SUSD3 ZKSCAN3 C8orf33 PDZK1IP1 PRKDC RPA2 POLR2J TMEM63C TEX44 IFT70A OTUD7A YES1 CYTH2 PDS5A PNMA8B SMIM13 CCDC82 STK3 EHD1 ATXN10 COL16A1 FIBP NFKBIA ANKRD42 SLC6A9 BARHL2 DUSP19 CHI3L2 RBBP4 CLDN5 IRF5 MAP3K4 ELOA COX7A1 ATXN7L1 UBR5 KRT17 PIK3CD INTS3 AMZ1 SLC19A2 STON2 PTK6 LSM3 ADD1 MKRN2 CCL5 LRP5 RPIA CDIN1 MYO1B CELF5 PGA5 C5 DCTN2 ATL3 H2BC13 ECHDC1 SLC52A1 GPAT4 MYL3 KSR1 PLEKHA7 DOC2A LMF2 FBXO34 LMTK1 FBXL5 HIC1 ZBTB39 KCTD2 TMEM165 ZNF419 DNTTIP1 ITGB1BP1 ATP6V0D1 BLOC1S1 IRX2 CCNK WDR13 PMPCA RNF223 SBDS SETD2 SP6 ATP8B3 MNAT1 AUP1 SIRT3 EPS15L1 BRPF3 ARID5A ARMC6 AGPAT2 LBX2 MTMR2 MAN2B1 STRN4 P2RX6 ZNF10 YARS2 PIAS4 DARS1 TANGO6 ZNF79 NLGN4X TTC13 SULT2B1 KRT7 BRD8 WDR35 TCIRG1 SORBS3 CDKL3 CYLD RBM39 SLC66A3 FANCC TSPAN3 FAT3 DENND4A ETFB TAF1A HERC2 TTYH3 CX3CL1 HSDL1 PSKH1 IKZF5 BORCS7 SLC25A40 CDCA7 APOC2 TLNRD1 PIGG GGA3 ABRACL HABP4 LY6G6D STEAP1 DUSP14 FBXW9 PF4 SPATA6 RBM45 PLXDC1 RAB17 CLDND2 ABHD16A GCNT1 CEND1 COG2 BCL2L1 TSPAN17 C19orf84 SYNGR3 DPM2 OXCT1 POLR2J3 RAD9B IGLL1 NFXL1 PDP1 PTPN6 NPEPPS EIF4EBP1 MAPK9 TPSD1 CCDC78 SRRM4 TMEM123 C6orf89 BUB1 AFG1L CHPT1 ZNF865 PRX ZNF251 C16orf90 ALDH7A1 FDXACB1 ZNF184 REEP3 TYW2 SATB2 ELF1 CLDN15 NAIP TTC31 FLCN CTBP2 ZNF521 GLP1R BEND3 HEBP1 SRGAP2C ZNF790 PAG1 PRR15 MCM3AP TGM1 KCTD12 SRC PSMB2 MTBP PPIL4 SLC38A2 BNIPL POLE NARF TSPYL1 SLC10A5 LUC7L3 AFF3 THYN1 ZNF493 KIF20A ATP6V0E2 IL11 ZBTB9 MRPL32 TK1 IL17B NCOR1 TMEM170B NVL DMAC2L PLPPR2 PRR14 RHBDF1 TOP1 EIF4A3 NUDT18 RIC1 SYMPK TRIM22 BTBD7 CCDC174 CENPC MTRFR KCTD7 ANKRD23 SLC37A4 C1QTNF9B SLC4A2 NOVA1 EFR3A TTLL2 HAPLN3 DNAL1 ADIPOR1 ZNF613 H4C13 NUP153 CBFA2T3 ERGIC2 DDX55 PJA2 ZNF878 MCEMP1 UBIAD1 SLC12A6 CACNB1 C12orf71 GPR173 GAB2 CDKN2C S100A1 VOPP1 GIGYF2 IL34 LCOR CDK7 SNX12 KIAA0513 IER3 JMJD6 SYNPO TTBK2 RPL21 MAP7D1 GCC2 IRX1 CYP51A1 RNF10 SLC34A3 FANCD2 TACO1 PCOLCE SLC39A7 MLLT1 TBXA2R CMTM5 RNF169 AIFM3 FGD1 CMC2 MRPL20 STYXL1 ADAD2 OSBPL8 MRPL3 GOLIM4 RAB39B TLR9 FRMD8 ZC2HC1A SCN2B ANKMY2 MOB3C CRYBG2 CDC14A ATG7 C2CD3 TTC36 ZC3H3 SALL2 AP4S1 SPRYD3 SERF2 SLC2A13 LENG1 PGAM5 ATRX ZUP1 PALS2 SMAP1 LAT2 CCDC191 NMUR1 MICOS10 MANF LRIG3 JMJD4 CUL7 NKAP CPEB1 DDHD1 DCP1B TRAFD1 BAZ2B RSPO1 PKMYT1 IL2RB BIRC6 ARMC9 UCN3 PRNP MPPE1 MPV17L2 CEP55 DYRK4 KCNMB1 GPATCH11 HSPA6 TOLLIP ALG14 ZNF160 CCDC88C BID SLC27A3 PRLH SEZ6 SLC16A13 ZDHHC3 TNKS NRXN1 MYO7A ADAM33 NAGA PIGL PPID TEKT4 ATP6V1B1 HUWE1 LYL1 RTL6 METTL17 RIPOR3 CTDSPL2 DLEU7 PSG5 EXO5 NUCLEOLIN CDHR4 ST6GALNAC6 FAHD1 VPS33A NAAA C20orf96 OR2L3 E2F6 TYROBP SP8 CYS1 RRP12 NDUFB6 ERGIC1 RAP2C SCYL3 ATP1A2 CDK2AP2 CEPT1 ILKAP BCAS3 WWC2 RNF19A MRPL40 TFAM ZNG1E HSPBP1 PTGES OGA ZNF662 AARS1 UQCC4 NAA30 FKBP14 FEM1A EDEM2 RASGEF1B SLC6A12 ST6GALNAC1 TNNI2 NLRX1 EPHX1 IL40 SLC44A2 CRAT PMAIP1 TGFA NDUFS6 FAT1 GPR153 H2BC6 VARS1 CHD1 TMEM214 ZNF570 IFRD2 DENND2A USP46 POU5F1B TRABD2B MAML3 ELL ZMAT5 ELP2 ZNF546 EIF4EBP2 UBA2 PNPLA6 ACVR2B KRTAP10-10 CD109 FGF22 TET3 ADARB1 DDX31 ZNF98 ATP5F1A CHRFAM7A NPC1 PRPF39 EEF1D HOXA4 GBA2 INPP5F CYTH4 MAP3K12 NT5DC3 PSMD11 ZNF273 PLG SRRM2 POFUT2 TFAP2A PSRC1 OSCAR MAGEA4 PEAK1 TMPO BRAT1 NT5C TMEM52 FBXL15 TCEAL8 IQCB1 MST1R MATK ADAMTS10 PTCRA TSR2 SLC37A3 CD79B EEF1AKMT2 MEAK7 NUDT1 INO80 NDUFAF4 PAF1 ZSCAN26 PIGU CCM2 CKS2 PRMT5 ANKRD2 LONP1 NECAB2 TPX2 MPHOSPH6 ANXA7 VEZT SIM2 ABHD14A-ACY1 ABCC10 YTHDF2 TUBB APCDD1L SUPV3L1 PSMD6 TIGD7 CHAT NIT2 PLAU JOSD2 RPL37 ROCK1 PRKAB2 PLEKHA1 TICAM1 TDG NSA2 POLR3C MAP4K5 NTHL1 MOV10 UBE2B MYH9 CMTM4 ATG3 TUBGCP3 PLPBP ZNF7 KCNA6 NKIRAS1 AHNAK UXS1 PLAT GORASP1 EIF2A SHF MLXIPL RPL34 LRP12 TMEM243 SULT1A2 YJU2B FPGS MOGS NEK9 TASOR2 ST6GAL1 MLXIP ING3 CNKSR2 RBM15B STX8 PPP1R1C CFAP410 ENDOD1 TUBB6 EID3 CD164 ZDHHC20 SPPL2A SH3PXD2B GPR137C KRTAP2-1 MMAB MAPDA COL4A5 MYO9B TUBGCP2 ANTKMT SFTPB WBP1 CYP20A1 PILRA ZNF671 STK17A HAGHL NUS1 BFAR TIFA TRARG1 TAF1B KIF2C SLC6A3 DNAJC4 NOPCHAP1 ZNF680 RNF187 GAGE10 C14orf93 GALNT16 PSMB5 C18orf32 NUCB1 RAB28 SLC2A1 PSCA CEP57L1 RIOX1 SMIM10L1 TRPT1 SECISBP2L LPP REV1 LIMK1 CCHCR1 ZNF354B PF4V1 KIF1C RHBDD2 SLC25A52 SHCBP1 RHEB TMEM61 DECR2 ROCK2 MOCS3 REEP5 PIP5K1C STK26 NAMPT ZCCHC10 CD55 HEATR6 FAM229A ZNF414 DCTN1 TRIM56 CCDC116 ALG3 MFSD2B KTN1 NOVA2 CEP89 AGBL5 CEACAM6 MAGEA11 ARAP3 SHB C3orf62 NBPF9 RMDN1 ITGB1BP2 GZMM ZDHHC16 DNLZ NUTM2F PTPN4 GPR61 IL10RB RNF121 GDPD5 ABCF3 LINGO1 MB NEIL1 CCDC74A TAF4B CLEC7A OLFML2B DYNLT2B DBF4 BCS1L DUSP23 CCNT2 MCU NUDT8 MYG1 ZNF765 EFCC1 CFAP157 SEC31B SARS1 RWDD1 RPL22L1 AHCTF1 XXYLT1 NOP10 ZNF287 BOK LTBR NOCT ZRANB3 GPALPP1 AQP12A FBXL17 KDSR GORAB NPM3 EFNB2 MORF4L1 NXNL1 NDUFV1 RHOH GMFG C8orf58 ROM1 UBE3B ZNF787 MTURN PKIA TTC21B GJA4 THAP2 RET ARSK GRAMD4 AVP WNT10A WNT10B ENG EXOSC5 NKX2-4 FAM184B ZNF439 COL20A1 RCHY1 NFE2L1 ZNF700 LRRFIP2 ERICH4 NEU3 IL4R FAM110A MAF1 OAZ2 SYTL2 PKNOX2 ZNF709 ZNF250 DDX60L KHNYN PANX2 CLPTM1L DAGLB MTR IQSEC1 BLOC1S3 PARP11 PPP2R1B PNPLA8 ANKRD63 JADE1 RPP25 RIPK1 PBDC1 EIF2B2 VRK1 PPP6C DNAJC11 C19orf73 CD72 TMCC1 LTB CITED4 SLC35D3 KCNC4 ZNF860 TTC28 PPP2R3B SLC39A5 IFNL3 IQCF5 PIAS3 CCL7 GCH1 AHCYL2 PLXNA3 IL27 C1orf226 ZRANB1 NMI VPS16 MARCHF6 CASKIN2 LIMS1 LIMS2 KCNK17 ATXN2 LINS1 LRFN4 COQ8A RBMS2 OSGEP STAC2 RND3 ZFP90 MYCT1 GABARAPL2 ZNF511 RAI14 TUBB4A CAMSAP3 ATP9B NGDN PRRC2C LCK ZNF138 SELENOW AKAP10 TMEM63B RPAP2 PEX39 SNX29 RBL1 BCL7C CALML3 BHLHE23 TMEM80 MFAP3 SIPA1L2 GRINA C7orf25 SPICE1 ART1 RAD51D TSEN34 CHRNB1 ADORA2A RAPGEF5 TXNDC9 PTGIR MRS2 CLTC HIC2 TELO2 POMC NKX3-2 CNOT3 RNPEP SCPEP1 MRPL15 MORC4 B3GNT6 CMTM8 CCDC7 GANC CD300C EBF4 BHLHA15 RBM23 INTS1 SRXN1 ARAP1 GAS7 RAD52 ANKS3 PAQR8 TSPO LAIR1 LANCL1 AP1AR BDH2 SLA VPS26C ARHGAP33 GAREM1 BLCAP SLC38A1 MELTF CPNE3 CTXN1 XCL2
